Paper: PMC9621145
Source: Rummagene, which extracts columns of genes from supplementary tables. Genes are given as human symbols even where the study used another organism, and not in the table's order.

Column: jci-132-159579-s174.xlsx-Supplementary_Table_2-Table_S2_Gene_signatures_generated_in_the_study
Caption: Supplemental tables 1-10
Genes (172): ABCB1 ABLIM1 ACP5 ARID5B ARL4C BACH2 BCL11B BMAL1 C1orf21 CACNA2D2 CAMK4 CBX7 CCL4 CCL5 CCR5 CCR7 CCR9 CD2 CD226 CD247 CD27 CD28 CD3D CD3E CD3G CD40LG CD48 CD5 CD6 CD7 CD72 CD8A CD8B CHN1 CHST15 CRIM1 CRTAM CTLA4 CXCR3 CXCR6 DDX60 DLG3 DOCK9 DPP4 DTX1 EEIG1 ENO2 EOMES ETS1 EVL F2R F2RL1 FASLG FLT3LG FOXO1 FYN GATA3 GBP1 GBP4 GIMAP4 GIMAP6 GPR171 GPR18 GPRASP1 GRAP2 GZMA GZMB GZMK GZMM HIVEP2 HLA-DOB HOPX HS3ST3B1 ICOS ID3 IFIH1 IFNG IGF2R IKZF3 IL10RA IL12RB2 IL18R1 IL18RAP IL2RB IL6ST IL7R INPP4B IPCEF1 ISG20 ITK KCNA3 KLF12 KLRB1 KLRC1 KLRC4 KLRD1 KLRG1 KLRK1 LAT LAX1 LCK LEF1 LPAR6 LRIG1 LTB LY9 MAL MAML2 MCOLN2 MDFIC MYO6 NCALD NCKAP1 NELL2 PAG1 PIK3IP1 PITPNC1 PLCG1 PLEKHA1 PLXDC1 PRDM1 PRF1 PRKCA PRKCH PRKCQ PRSS23 PTCH1 PTPN13 QPCT RASA3 RASGRP1 RRAS2 RTP4 S1PR1 SCML4 SESN3 SH2D1A SH2D2A SH3BP5 SIDT1 SIRPG SIT1 SKAP1 SLAMF1 SLAMF6 SLC9A9 ST8SIA1 STAT4 SYNE1 SYNE2 SYTL2 TBX21 TCF7 TCP11L2 TGFBR3 THEMIS TIAM1 TLR1 TMEM204 TNFRSF25 TNFSF14 TNFSF8 TRAF1 TRAT1 TRIB2 UBASH3A USP18 VIPR1 WLS XCL1 ZAP70 ZFP36L1

Column: jci-132-159579-s174.xlsx-Supplementary_Table_2-Unnamed_1
Caption: Supplemental tables 1-10
Genes (24): ARID5B CACNA2D2 CCR9 CHN1 CXCR3 CXCR6 GPRASP1 GZMB HOPX KLRC1 KLRC4 MCOLN2 MDFIC MYO6 NCALD PRSS23 PTPN13 RASA3 SLAMF1 STAT4 TRAT1 TRIB2 USP18 WLS

Column: jci-132-159579-s174.xlsx-Supplementary_Table_2-Unnamed_2
Caption: Supplemental tables 1-10
Genes (68): ABCB1 CCL4 CCL5 CCR5 CCR7 CCR9 CD2 CD247 CD27 CD28 CD3D CD3E CD3G CD40LG CD48 CD5 CD6 CD7 CD8A CD8B CTLA4 CXCR3 CXCR6 DOCK9 DPP4 EOMES ETS1 F2RL1 FLT3LG FYN GATA3 GZMA GZMB GZMK GZMM HLA-DOB ICOS IFIH1 IFNG IGF2R IL10RA IL12RB2 IL18R1 IL18RAP IL2RB IL6ST IL7R ISG20 ITK KLRB1 KLRC1 KLRD1 KLRG1 KLRK1 LCK LTB LY9 PRF1 SH2D1A SLAMF1 SLAMF6 STAT4 TBX21 TCF7 TLR1 TNFSF14 TNFSF8 ZAP70

Column: jci-132-159579-s174.xlsx-Supplementary_Table_2-Unnamed_3
Caption: Supplemental tables 1-10
Genes (20): ABCB1 CCL5 CD7 CD8A DPP4 F2RL1 IFIH1 IGF2R IL12RB2 IL6ST KLRB1 KLRC1 KLRG1 KLRK1 LTB LY9 SLAMF6 STAT4 TCF7 TLR1

Column: jci-132-159579-s174.xlsx-Supplementary_Table_3-Table_S3_Gene_signatures_defining_functional_NK_cell_subsets_Yang_et_al_2019
Caption: Supplemental tables 1-10
Genes (625): ABHD17A ABI3 ACTB ACTG1 ACTR2 ACTR3 ADD3 ADGRG1 AGTRAP AKR1C3 ALDOA ALOX5AP AMD1 ANKRD28 ANXA1 ANXA2 ANXA4 ANXA6 AOAH APMAP APOBEC3C APOBEC3G APOL6 ARHGAP11B ARHGAP30 ARHGDIB ARHGEF1 ARL4C ARL6IP1 ARL6IP5 ARPC1B ARPC2 ARPC3 ARPC4 ARPC5 ATF4 ATG2A ATP1B3 ATP6V0E1 B2M BEX2 BHLHE40 BIN2 BRK1 BSG BTF3 BTG1 BTG2 C12orf57 C12orf75 C1orf162 C1orf174 C1orf21 CALM1 CALM3 CALR CAP1 CAPG CAPN12 CAPN2 CAPZB CARD16 CARD19 CASP1 CASP8 CCL3 CCL3L1 CCL3L3 CCL4 CCL4L1 CCL4L2 CCL5 CCND3 CCNH CCNL1 CD160 CD2 CD244 CD247 CD27 CD320 CD38 CD3E CD44 CD47 CD52 CD53 CD63 CD69 CD7 CD74 CD8A CD99 CDK2AP2 CDKN1A CEMIP2 CEP78 CFL1 CIB1 CISD3 CLDND1 CLEC2B CLIC1 CLIC3 CLK1 CMC1 CNN2 COL9A2 COPS9 CORO1A COTL1 COX6A1 CREM CRIP1 CSRNP1 CST7 CTSC CTSD CTSW CX3CR1 CXCR3 CXCR4 CYBA CYCS CYRIB CYTH1 CYTIP DAD1 DBI DDIT4 DDX17 DDX3Y DHRS7 DNAJA1 DNAJB11 DNAJB6 DOK2 DSTN DUSP1 DYNLL1 EBP EEF1A1 EEF1B2 EFHD2 EHD4 EIF1 EIF3E EIF3G ELF1 EML4 EMP3 ENO1 EPC1 ETV3 EVI2B EVL F2R FAM107B FCER1G FCGR3A FCRL6 FEZ1 FGFBP2 FGR FKBP11 FLNA FOS FOSB FTH1 FUT7 FXYD5 FXYD7 FYN GADD45B GATA3 GCA GIMAP7 GLIPR1 GLIPR2 GLRX GNG2 GNG5 GNLY GNPTAB GOLGA7 GPR183 GPR82 GSAP GSTP1 GTF3C1 GUK1 GYPC GZMA GZMB GZMH GZMK GZMM H1-2 H1-3 H1-4 H2BC12 H2BC21 H2BC5 HAPLN3 HCLS1 HCST HDDC2 HELB HELZ HERC5 HINT1 HIPK2 HLA-A HLA-B HLA-C HLA-DRA HLA-DRB1 HLA-E HMGN2 HMOX2 HNRNPA2B1 HNRNPDL HNRNPK HOPX HSP90AA1 HSP90B1 HSPA5 HSPA8 HSPB1 ID2 IDH2 IDS IER2 IER5 IFI16 IFI27L2 IFIT1 IFIT2 IFIT3 IFITM2 IFITM3 IFNGR1 IFRD1 IGF2R IGFBP4 IGFBP7 IL18R1 IL2RB IL2RG IL32 IL7R INPP4B IRF1 IRF2BP2 IRS2 ISG15 ITGAL ITGB2 ITGB7 ITM2C ITPRIP JMJD6 JUN JUNB KLF9 KLRB1 KLRC1 KLRC2 KLRD1 KLRF1 KLRG1 LAIR1 LAIR2 LAPTM4A LAPTM5 LAT LAT2 LAX1 LBH LCK LCP1 LDHA LGALS1 LIMD2 LITAF LMAN2 LRP10 LSM3 LSP1 LST1 LTA LTA4H LTB LYAR MAFF MANF MAP1LC3B MAP3K8 MAPK1 MIA3 MICOS10 MIEN1 MRPL10 MSN MT1X MT2A MTSS1 MVD MYBL1 MYH9 MYL12A MYL12B MYL6 MYLIP MYO1F MYO1G MYOM2 NACA2 NANS NAP1L1 NBEAL1 NCAM1 NCR3 NDUFA6 NDUFB2 NFKBIA NFKBID NFKBIZ NKG7 NOP53 NR4A2 NSMCE1 OASL OAZ1 OSTF1 P4HB PABPC1 PAXX PBXIP1 PDCD4 PDE4D PDIA3 PDIA6 PFN1 PGAM1 PIK3R1 PIM1 PIP4K2A PITPNC1 PLAAT3 PLAAT4 PLAC8 PLEK PLEKHF1 PLP2 PMAIP1 POLR2G POLR3GL POMP PPDPF PPIA PPIB PPP1CA PPP1R15A PPP1R18 PPP1R9A PPP2R5C PRDM1 PRDX5 PRF1 PRKCH PRR13 PRSS23 PRSS57 PSAP PSMA7 PSMB10 PSMB3 PSMB9 PSME2 PTCH2 PTGDS PTGER2 PTGER4 PTPN18 PTPN6 PTPRC PTPRCAP PTPRE PXN PYHIN1 RAB29 RAB5C RAB5IF RAC2 RACK1 RAP1B RAP1GAP2 RBM39 RGS1 RGS2 RHOA RHOB RHOC RHOG RHOH RNF166 RNF167 RNF213 RORA RPA2 RPL10 RPL10A RPL11 RPL12 RPL13 RPL13A RPL17 RPL18 RPL18A RPL19 RPL21 RPL22 RPL23 RPL23A RPL26 RPL27 RPL28 RPL29 RPL3 RPL30 RPL31 RPL32 RPL34 RPL35 RPL35A RPL36 RPL36A RPL37 RPL37A RPL38 RPL39 RPL4 RPL5 RPL6 RPL7 RPL7A RPL8 RPL9 RPLP0 RPLP1 RPLP2 RPS10 RPS11 RPS12 RPS13 RPS14 RPS15 RPS15A RPS16 RPS18 RPS19 RPS2 RPS21 RPS23 RPS24 RPS25 RPS27 RPS27A RPS28 RPS29 RPS3 RPS3A RPS4X RPS4Y1 RPS5 RPS6 RPS7 RPS8 RPS9 RPSA RPSA2 RRBP1 S100A11 S100A4 S100A6 S100B S1PR5 SAMD3 SAP18 SBDS SBF2 SCAND1 SCP2 SDF2L1 SDR42E2 SEC11A SELENOK SELENOT SELL SELPLG SERF2 SERTAD1 SFT2D2 SGSM3 SH2D1A SH2D1B SH2D2A SH3BGRL3 SH3KBP1 SHISA5 SIRT2 SKAP1 SLC15A4 SLC38A2 SLC44A1 SLC44A2 SLFN5 SMDT1 SNRPB SNRPG SORL1 SOX4 SPINK2 SPN SPON2 SPTSSB SRGN SRPK2 SRSF2 SRSF3 SRSF7 SSBP2 SSBP3 STAT4 STING1 STOM SUB1 SUMF2 SUN2 SUPT4H1 SYNE1 SYNE2 SYNGR1 SYPL1 SYTL1 TAGLN2 TBC1D10C TBX21 TCF25 TCF7 TFDP2 TGFB1 TGFBR3 THEMIS2 TIGIT TIMP1 TIPIN TLE4 TLE5 TMA7 TMBIM6 TMED9 TMEM107 TMEM123 TMEM14C TMEM160 TMEM59 TMEM71 TMIGD2 TMSB10 TMSB4X TNF TNFAIP3 TNFRSF14 TNFRSF18 TNFRSF1B TNFRSF4 TNIP1 TPM3 TPST2 TPT1 TRAF3IP3 TRAPPC1 TSEN54 TSPYL2 TTC38 TXNIP UAP1 UBB UBC UBE2F UBE2L3 UBL5 UCP2 UPP1 UQCR10 VAMP5 VAMP8 VASP VIM VPS37B WDR1 WDR74 WIPF1 XCL1 XCL2 YBX1 YPEL5 YWHAB YWHAZ ZAP70 ZBP1 ZBTB10 ZBTB20 ZC3H12A ZC3HAV1 ZCCHC17 ZEB2 ZFP36 ZFP36L1 ZFP36L2 ZNF331 ZNF428 ZNF90

Column: jci-132-159579-s174.xlsx-Supplementary_Table_4-Table_S4_Published_gene_signatures_used_in_this_study
Caption: Supplemental tables 1-10
Genes (40): CCL2 CCL20 CCL3 CCL4 CCL7 CCL8 CD274 CSF3 CXCL1 CXCL10 CXCL11 CXCL2 CXCL3 CXCL9 IFI16 IFI27 IFI35 IFIH1 IFIT1 IFIT2 IFITM1 IFITM2 IL10 IL6 IRF1 ISG15 MAGEA1 MAGEA12 MAGEA3 MAGEB2 MAGEC1 MAGEC2 MX1 PDCD1LG2 PSMB10 PSMB8 PSMB9 PTGS2 STAT1 STAT2

Column: jci-132-159579-s174.xlsx-Supplementary_Table_4-Unnamed_1
Caption: Supplemental tables 1-10
Genes (8): BLK CD19 FCRL2 MS4A1 PNOC SPIB TCL1A TNFRSF17

Column: jci-132-159579-s174.xlsx-Supplementary_Table_4-Unnamed_4
Caption: Supplemental tables 1-10
Genes (10): CTSW GNLY GZMA GZMB GZMH KLRB1 KLRD1 KLRK1 NKG7 PRF1

Column: jci-132-159579-s174.xlsx-Supplementary_Table_4-Unnamed_6
Caption: Supplemental tables 1-10
Genes (11): BCL6B CDH5 CLEC14A DIPK2B FAM124B KDR MMRN2 MYCT1 PALMD ROBO4 TIE1

Column: jci-132-159579-s174.xlsx-Supplementary_Table_4-Unnamed_10
Caption: Supplemental tables 1-10
Genes (6): CEACAM3 CSF3R FCAR FPR1 S100A12 SIGLEC5

Column: jci-132-159579-s174.xlsx-Supplementary_Table_4-Unnamed_13
Caption: Supplemental tables 1-10
Genes (6): CD3D CD3E CD3G CD6 SH2D1A TRAT1

Column: jci-132-159579-s174.xlsx-Supplementary_Table_4-Unnamed_16; jci-132-159579-s174.xlsx-Supplementary_Table_4-Unnamed_17
Caption: Supplemental tables 1-10
Genes (7): B2M HLA-A HLA-B HLA-C TAP1 TAP2 TAPBP

Column: jci-132-159579-s174.xlsx-Supplementary_Table_4-Unnamed_18
Caption: Supplemental tables 1-10
Genes (5): AXIN1 BAD BAX BBC3 BCL2L1

Column: jci-132-159579-s174.xlsx-Supplementary_Table_4-Unnamed_19
Caption: Supplemental tables 1-10
Genes (5): GNLY GZMA GZMB GZMH PRF1

Column: jci-132-159579-s174.xlsx-Supplementary_Table_4-Unnamed_20
Caption: Supplemental tables 1-10
Genes (13): AKT1 ENO1 GLUD1 GOT1 GOT2 HIF1A HK1 HK2 LDHA PFKFB3 PFKM SLC2A1 TPI1

Column: jci-132-159579-s174.xlsx-Supplementary_Table_4-Unnamed_21
Caption: Supplemental tables 1-10
Genes (10): ADM ALDOC BNIP3 BNIP3L MXI1 P4HA1 P4HA2 PDK1 PLOD2 SLC2A1

Column: jci-132-159579-s174.xlsx-Supplementary_Table_4-Unnamed_24
Caption: Supplemental tables 1-10
Genes (24): APOL6 DTX3L GBP1 IFI16 IFI27 IFI35 IFI6 IFIH1 IFIT1 IFIT2 IFIT3 IFITM1 IFITM2 IRF1 IRF9 ISG15 MX1 OAS1 OAS2 PARP9 PSMB9 STAT2 TMEM140 TRIM21

Column: jci-132-159579-s174.xlsx-Supplementary_Table_4-Unnamed_26
Caption: Supplemental tables 1-10
Genes (5): IFNGR1 IFNGR2 IRF1 JAK1 JAK2

Column: jci-132-159579-s174.xlsx-Supplementary_Table_4-Unnamed_27
Caption: Supplemental tables 1-10
Genes (56): CD2 CD27 CD38 CD3D CD3E CD3G CD40LG CD48 CD5 CD6 CD7 CD79A CD8A CD8B CD96 CTLA4 CX3CL1 CXCL10 CXCL11 CXCL13 CXCL9 CXCR3 EOMES GNLY GZMA GZMB GZMH GZMK GZMM HLA-DOB ICOS IDO1 IFITM1 IFNG IGF2R IL2RG IRF4 IRF9 JAK1 JAK2 KLRB1 KLRD1 KLRK1 LAG3 LCK LY9 MS4A1 PDCD1 PRF1 PVR SLAMF7 STAT1 STAT2 TBX21 TIGIT ZAP70

Column: jci-132-159579-s174.xlsx-Supplementary_Table_4-Unnamed_28
Caption: Supplemental tables 1-10
Genes (6): MAGEA1 MAGEA12 MAGEA4 MAGEB2 MAGEC1 MAGEC2

Column: jci-132-159579-s174.xlsx-Supplementary_Table_4-Unnamed_29
Caption: Supplemental tables 1-10
Genes (8): HLA-DMA HLA-DOA HLA-DPA1 HLA-DPB1 HLA-DQB1 HLA-DRA HLA-DRB1 HLA-DRB5

Column: jci-132-159579-s174.xlsx-Supplementary_Table_4-Unnamed_30
Caption: Supplemental tables 1-10
Genes (42): C5AR1 CD14 CD47 CEBPB CLEC4E CLEC5A CLEC7A CSF1 CSF1R CSF3R CYBB DAB2 FCAR FCGR1A FCN1 FPR1 FPR3 HCK IL1B ITGAM ITGAX LILRA5 LILRB2 LYZ MARCO MRC1 NFAM1 NLRP3 OLR1 P2RY13 S100A8 S100A9 SERPINA1 SIRPA SIRPB2 SLC11A1 TLR1 TLR2 TLR4 TLR8 TREM1 TREM2

Column: jci-132-159579-s174.xlsx-Supplementary_Table_4-Unnamed_31
Caption: Supplemental tables 1-10
Genes (10): AREG CCL20 CSF3 CXCL1 CXCL2 CXCL3 FOSL1 IER3 IL6 PTGS2

Column: jci-132-159579-s174.xlsx-Supplementary_Table_4-Unnamed_32
Caption: Supplemental tables 1-10
Genes (11): ANLN CCNB1 CDC20 CENPF CEP55 EXO1 KIF2C MELK MKI67 RRM2 UBE2C

Column: jci-132-159579-s174.xlsx-Supplementary_Table_4-Unnamed_33
Caption: Supplemental tables 1-10
Genes (6): ADAM12 COL6A3 FAP LRRC32 OLFML2B PDGFRB

Column: jci-132-159579-s174.xlsx-Supplementary_Table_4-Unnamed_34
Caption: Supplemental tables 1-10
Genes (18): CCL5 CD27 CD274 CD276 CD8A CMKLR1 CXCL9 CXCR6 HLA-DQA1 HLA-DRB1 HLA-E IDO1 LAG3 NKG7 PDCD1LG2 PSMB10 STAT1 TIGIT

Column: jci-132-159579-s174.xlsx-Supplementary_Table_4-Unnamed_35
Caption: Supplemental tables 1-10
Genes (11): ARG1 CD274 CD276 CTLA4 IDO1 IL10 NOS2 PDCD1 PDCD1LG2 TGFB1 TIGIT

Column: jci-132-159579-s174.xlsx-Supplementary_Table_4-Unnamed_36
Caption: Supplemental tables 1-10
Genes (19): BTLA CD200 CD200R1 CD274 CD276 CD96 CTLA4 ENTPD1 HAVCR2 IDO1 LAG3 LGALS9 PDCD1 PDCD1LG2 PVR PVRIG TIGIT VSIR VTCN1

Column: jci-132-159579-s174.xlsx-Supplementary_Table_4-Unnamed_37
Caption: Supplemental tables 1-10
Genes (20): CD226 CD244 CD27 CD28 CD40 CD40LG CD48 CD70 CD80 CD86 ICOS ICOSLG NECTIN2 TMIGD2 TNFRSF18 TNFRSF4 TNFRSF9 TNFSF18 TNFSF4 TNFSF9

Column: jci-132-159579-s174.xlsx-Supplementary_Table_4-Unnamed_38
Caption: Supplemental tables 1-10
Genes (36): BST2 CD80 CRP CXCL10 DHX58 IFIT1 IFIT2 IFIT3 IFNA2 IFNAR1 IFNB1 IFNE IL10 IL1B IL6 IRF2 IRF3 IRF5 IRF7 IRF9 ISG15 ISG20 MX1 MX2 MYD88 OAS2 OASL RIGI RSAD2 SOCS1 STAT1 STAT2 TAP1 TAP2 TLR8 VEGFA

Column: jci-132-159579-s174.xlsx-Supplementary_Table_4-Unnamed_39
Caption: Supplemental tables 1-10
Genes (11): ASCL2 BCL6 BTLA CD200 CXCL13 CXCR5 ICOS IL21 IL4 PDCD1 PRDM1

Column: jci-132-159579-s174.xlsx-Supplementary_Table_4-Unnamed_40
Caption: Supplemental tables 1-10
Genes (11): CAPG CHCHD10 CTLA4 FOXP3 GPR83 IKZF2 IL2RA IL2RB IZUMO1R TNFRSF18 TNFRSF4

Column: jci-132-159579-s174.xlsx-Supplementary_Table_4-Unnamed_41
Caption: Supplemental tables 1-10
Genes (65): ADAM8 ANXA1 ANXA2 ANXA4 ATP5IF1 BATF3 BHLHE40 BIRC5 BRCA1 CASP3 CBX1 CCR2 CD244 CD48 CD99 CX3CR1 EZH2 F2RL3 GZMA GZMB ID2 IFITM3 IFNG IGSF10 IL33R IRF4 ISG20 ITGA4 ITGAX ITGB2 KLRC1 KLRG1 KLRK1 LAG3 LGALS1 LGALS3 LITAF LMNB1 LSP1 LXN LYN MPEG1 NRP1 PDCD1 PERP PRDM1 PRDX4 PRF1 RHD RORA S100A10 S100A4 S100A6 S100A8 S1PR5 SERPINB9 SIVA1 SNX10 SNX3 SQLE SUZ12 TBX21 TK1 VPS45 ZEB2

Column: jci-132-159579-s174.xlsx-Supplementary_Table_4-Unnamed_42
Caption: Supplemental tables 1-10
Genes (59): ANTXR2 ATR BASP1 BCL2 BCL6 CCR7 CCR9 CD27 CD7 CNR2 CXCR3 CXCR4 CXCR5 DOCK9 DUSP6 EOMES EVL EYA2 FAS HESX1 ID3 IER3 IL7R IRF4 JARID2 JUN KAT6A KLF2 LDHA LDHB MCM3AP MCOLN2 MYC NCOR2 NR1D2 P2RY14 PARP8 PIM2 PLEKHA5 POU6F1 PRKCE REST RGS10 RNF138 SATB1 SELL SETBP1 SKIL SLC11A2 SOCS3 SPON1 STAT3 TCF7 TIGIT TNFSF8 TRAF1 TRAF4 TRIB2 ZFX

Column: jci-132-159579-s174.xlsx-Supplementary_Table_4-Unnamed_43
Caption: Supplemental tables 1-10
Genes (83): ALPL ANTXR2 ARL4C ATR BAALC BASP1 BCL6 BUB1 CCR7 CCR9 CD27 CNMD CRIPTO DOCK9 DUSP9 EOMES ESRRB EVL FAS FGF2 FUT4 GZMK HAND1 HESX1 IER3 IL2RB IL7R IRF4 IRF8 JARID2 KAT6A KLF4 LDHA LDHB LDHC LDHD LPIN1 LY6E LY6S MAP3K8 MAPK12 MCM3AP MCOLN2 MYC NANOG NCOR2 NR0B1 NR1D2 P2RY14 PAX6 PCGF2 PLEKHA5 POU5F1 POU6F1 PRKCE REST RIF1 RNF138 RRAS SALL4 SATB1 SETBP1 SETDB1 SKIL SMARCAD1 SOX2 SPON1 STAT3 TBX21 TBX3 TCF3 TCL1A TERT TIGIT TNFAIP2 TNFRSF1B TRAF1 TRAF4 TRIB2 TXNIP ZFP42 ZFX ZIC3

Column: jci-132-159579-s174.xlsx-Supplementary_Table_4-Unnamed_44
Caption: Supplemental tables 1-10
Genes (33): CD9 CXCL10 EMB GPR183 ID3 IL7R ITGB1 JUN LTB MT-CO3 RPL12 RPL13 RPL21 RPL31 RPL35 RPL36A RPLP0 RPS17 RPS18 RPS19 RPS2 RPS20 RPS26 RPS28 RPS29 RPS7 RPSA SLAMF6 SOCS3 TCF7 TNFSF8 TRAF1 XCL1

Column: jci-132-159579-s174.xlsx-Supplementary_Table_4-Unnamed_45
Caption: Supplemental tables 1-10
Genes (35): ABI3 ARL6IP1 CCL3 CCL4 CD160 CD3G CD7 CD8A CXCR6 DUSP2 EFHD2 FASLG GIMAP7 GLRX GZMA GZMB GZMK ID2 ISG15 ITPKB LAG3 LAX1 MBNL1 NR4A2 PDCD1 PLAC8 PTGER4 PTPN22 RGS1 RGS3 SH2D2A SHISA5 STAT1 TAPBPL VMP1

Column: jci-132-159579-s174.xlsx-Supplementary_Table_4-Unnamed_46
Caption: Supplemental tables 1-10
Genes (20): ATP2B1 CD28 CYB561 DUSP2 EPB41 GPR183 HELB IL10RA IL7R JUNB LYAR MCUB MYBL1 PATJ PTGER2 S100A10 SESN1 TNFSF8 UPP1 ZFP36L2

Column: jci-132-159579-s174.xlsx-Supplementary_Table_4-Unnamed_47
Caption: Supplemental tables 1-10
Genes (97): A2M ADD3 ADGRG1 ADRB2 APMAP ARHGAP25 BIN2 C12orf75 C1orf21 CCND3 CD47 CD52 CD99 CEP78 CST7 CTSW CX3CR1 CYBA CYTH1 CYTH4 DIP2A DOK2 EFHD2 EMP3 FCGR3A FCGR3B FCRL3 FCRL6 FGFBP2 FGR FLNA GNLY GZMH HLA-C ITGA4 ITGAL ITGAM ITGB1 ITGB2 KLF2 KLRD1 KLRF1 KLRG1 LAIR2 LILRB1 LITAF LPCAT1 MTSS1 MYO1F MYO1G MYOM2 NHERF1 NKG7 OSBPL5 PATL2 PFN1 PIK3R5 PLAC8 PLEK PLEKHG3 PRF1 PRKCB PRSS23 PTP4A2 PTPN4 PXN PYHIN1 PZP RAB29 RAB37 RAP1B RAP1GAP2 RAP2B RASA3 RASSF1 S1PR1 S1PR5 SAMD3 SH3BP5 SLAMF7 SLC44A2 SPN SPON2 SUN2 SYNE1 SYTL1 TARP TBX21 TGFBR3 TPST2 TSPAN32 TTC16 TTC38 UCP2 USP28 VCL ZEB2

Column: jci-132-159579-s174.xlsx-Supplementary_Table_4-Unnamed_48
Caption: Supplemental tables 1-10
Genes (28): AOAH CCL3L1 CCL3L3 CCL4 CCL4L1 CCL5 CD44 CD74 CD84 CLDND1 CMC1 CRTAM CXCR4 DTHD1 EEIG1 EOMES EPHA1 F2R GZMK ITM2C MS4A1 NEK7 PDE4DIP PVRIG SH2D1A TC2N TRAT1 WIPF1

Column: jci-132-159579-s174.xlsx-Supplementary_Table_4-Unnamed_49
Caption: Supplemental tables 1-10
Genes (377): ABCA2 ABI3 ABRACL ACP5 ACTN4 ACTR3 ADCY3 ADGRE5 AGO2 AHR ALOX5AP ANAPC11 ANP32A ANP32E ANXA5 AP2M1 APOBEC3C APOBEC3D APOBEC3F APOBEC3G ARF6 ARHGAP9 ARL6IP1 ARNT ARPC2 ARPC4 ASXL2 ATP10D ATP1B3 ATP5F1B ATP5F1C ATP5MC3 ATP6V1C2 ATP8B4 ATXN1 BBLN BCL2L11 BHLHE40 BLOC1S1 BST2 C5orf58 C7orf25 CALCOCO2 CALM3 CALR CAPZA1 CAPZB CARHSP1 CBLB CBX3 CCL3 CCND2 CD101 CD164 CD2 CD27 CD2BP2 CD63 CD7 CD82 CD8A CD96 CDK2AP2 CDK6 CDV3 CENPN CHST11 CHST12 CLIC1 CLIC3 CLSTN3 CMC2 CMPK2 CMTM6 CNP COPB1 CORO1A COTL1 COX5A COX8A CRIM1 CSF1 CSGALNACT1 CSNK1G1 CSNK2B CTLA4 CTSC CTSD CXCL13 CXCR6 DDX60 DEF6 DEK DENND1B DNPH1 DRAP1 DTX3L DUSP4 DYNLL1 DYNLRB1 ECE1 EIF2AK2 ENO1 ENTPD1 EPSTI1 ETFB EWSR1 EZR FABP5 FASLG FBXO10 FIBP FKBP1A FSCN3 FUT8 GALM GALNT1 GALNT2 GAPDH GATC GBP1 GBP2 GCNT1 GFI1 GGA2 GNG5 GNPTAB GPANK1 GPI GPR174 GPR25 GSTO1 GTF2I GZMA GZMB H2AZ1 HAVCR2 HDLBP HIF1A HLA-DMA HLA-DPA1 HLA-DPB1 HLA-DQA1 HLA-DQA2 HLA-DQB1 HLA-DQB2 HLA-DRA HLA-DRB1 HLA-DRB5 HM13 HMGB2 HMGN1 HMGN2 HNRNPF HNRNPLL HNRNPM HOMER3 HSPA1B HSPB1 ICOS ID2 IDH2 IFI16 IFI27L2 IFI35 IFI44 IFI44L IFI6 IFIT1 IFNG IGFLR1 IKZF3 IL2RB IL4R IQGAP1 IRF7 IRF9 ISG15 ITGAE ITGB7 ITM2A IVNS1ABP KHDRBS1 KIAA1671 KIF5B KLRC1 KLRC2 KLRC3 KRT81 KRT86 LAG3 LAP3 LASP1 LAYN LCP2 LDHA LGALS3 LSP1 LY6E LY6G5B LYST MAD2L2 MAP2K2 MAST4 MCL1 MCM2 MCM5 MFSD6 MGAT1 MRPL51 MT1A MT2A MTREX MX1 MYO1E MYO7A NAB1 NAP1L4 NAPA NASP NDFIP2 NDUFB11 NDUFB3 NDUFS8 NEDD9 NOP10 NUDT5 OAS1 OAS2 OAS3 OASL PAG1 PAM PARK7 PARP10 PARP9 PARVG PDCD1 PDE4D PDIA3 PDIA6 PGK1 PHLDA1 PKM PLAAT3 PLEKHF1 PLPP1 PLSCR1 POLG POMP PPP1CA PPP1CC PPP5C PRDX3 PRDX5 PRDX6 PRKAR1A PRKAR1B PSMA1 PSMA2 PSMA4 PSMB2 PSMB3 PSMB8 PSMD8 PSME2 PTBP1 PTMS PTPN22 PTPN6 PTPN7 PTTG1 QSOX1 QTGAL R3HDM1 RAB1B RAB27A RAB3GAP1 RAB5IF RAC2 RAD9A RALY RANBP1 RBBP4 RBPJ RBX1 RGS1 RGS2 RHOA RHOC RIN3 RNF19A RNF31 RPA3 RSAD2 RTRAF RUNX2 S100PBP SAMSN1 SARDH SCAMP2 SEC61A2 SEL1L3 SEM1 SGMS1 SH2D2A SH3BGRL3 SIRPG SIT1 SLA SLA2 SLC1A5 SLC25A5 SLC38A2 SLC7A5 SLF1 SMC4 SNAP47 SNRPB SNX14 SNX9 SP140 SRGAP3 SRGN SRRT SRSF9 STAT1 STAT3 SUB1 SUMO2 SUPT3H SURF4 SUSD6 SYNC SYNGR2 TANK TBC1D4 TBCD TBL1XR1 TCIRG1 TFRC TGIF2-RAB5IF TIGIT TLN1 TMPO TNFRSF18 TNFRSF1B TNFRSF9 TNFSF10 TNFSF4 TNIP3 TOMM5 TOX TPI1 TPM4 TRAF5 TSPAN14 TTN UBASH3B UBE2A UBE2D2 UBE2L6 UBR7 UBXN4 USP18 UTS2 VCP VDAC1 VMP1 VPS26A WDR1 WNK1 XAF1 YARS1 YWHAE ZBTB25 ZNF48

Column: jci-132-159579-s174.xlsx-Supplementary_Table_4-Unnamed_50
Caption: Supplemental tables 1-10
Genes (279): ABLIM1 ACTN1 ADPRM AIF1 ANAPC16 ANP32B APEX1 ARGLU1 ARHGAP15 ARHGAP45 ARLN ARMH1 ATM ATP5MG ATP6V1G1 ATXN7 BACH2 BEX3 BIRC3 BTF3 C1orf162 C1orf56 CA6 CAMK4 CARD10 CARS1 CASP6 CCR7 CD55 CD8B CDC42SE1 CDK5RAP3 CEACAM21 CHMP7 CIAPIN1 CLNS1A CNST COX4I1 COX6C CRTC3 CTC1 CUL9 DARS1 DGKA DMAC1 DOCK10 DPH5 DSEL EEF1A1 EEF1B2 EEF1D EEF1G EEF2 EIF2S3 EIF3E EIF3F EIF3L EIF4A2 EIF4B EIF5A EPHX2 ESYT2 FAM107B FAU FBL FBXO32 FCMR FLT3LG FOXP1 FTL FXYD5 FYB1 GIMAP1-GIMAP5 GIMAP5 GIMAP7 GLG1 GNL3 GPR155 GPX1 GTF3A HAPLN3 HINT1 HNRNPA1 HSP90AB1 HSPD1 ICAM2 IL6R IL6ST ITGA6 LARS1 LDHB LDLRAP1 LEF1 LEFTY1 LEPROTL1 LGALS3BP LIMD2 LIMK2 LRRC75A LRRN3 LSR LUC7L3 MAL MCMDC2 MDN1 MFNG MGAT4A MKRN1 MLXIP MSL3 MTERF4 MYC NAA16 NACA NAP1L1 NBDY NDFIP1 NELL2 NIPAL3 NOP53 NOSIP NPAT NPM1 NSMCE1 NUCB2 NUCLEOLIN OXNAD1 PABPC1 PASK PCED1B PDE3B PDK1 PFDN5 PGGHG PIK3IP1 PIM2 PLEKHB1 PLSCR3 PNISR POM121 PPP1R2 PRDX2 PRKCA PRMT2 PRR29 PSIP1 PYCR2 RACK1 RAPGEF6 RASGRF2 RASGRP2 RCAN3 RGS10 RIC3 RIPOR2 RNF138 RPL10 RPL10A RPL11 RPL12 RPL13 RPL13A RPL14 RPL15 RPL17 RPL18 RPL19 RPL22 RPL23 RPL23A RPL24 RPL26 RPL27 RPL27A RPL28 RPL29 RPL3 RPL30 RPL31 RPL32 RPL34 RPL35 RPL35A RPL36 RPL37 RPL37A RPL38 RPL39 RPL4 RPL5 RPL6 RPL7A RPL8 RPLP0 RPLP1 RPLP2 RPS10 RPS10-NUDT3 RPS11 RPS12 RPS13 RPS14 RPS15 RPS15A RPS16 RPS18 RPS19 RPS2 RPS20 RPS21 RPS23 RPS24 RPS25 RPS27 RPS27A RPS29 RPS3 RPS3A RPS4X RPS5 RPS6 RPS7 RPS8 RPS9 RPSA RPSA2 RSL1D1 SAMHD1 SARAF SATB1 SCML4 SDR39U1 SELENOH SELL SERINC5 SF1 SGTB SLC12A7 SLC25A45 SLC7A6 SMDT1 SNRK SNURF SORL1 SPTBN1 SRSF5 SRSF6 ST13 ST3GAL1 ST6GAL1 STK38 STMN3 STX16 TCF7 TESPA1 THEM4 TLE5 TMEM123 TMEM131L TMEM204 TMEM243 TMEM63A TNRC6B TOB1 TOMM7 TPP2 TPT1 TRABD2A TRAF3IP3 TRAPPC6A TRNT1 TXK TXNIP U2AF1L4 UBA52 UBE2G2 UBQLN2 UXS1 UXT

Column: jci-132-159579-s174.xlsx-Supplementary_Table_4-Unnamed_51
Caption: Supplemental tables 1-10
Genes (33): ADAM19 BTG1 CAPG CD69 CISH CKLF CKLF-CMTM1 CTSA CXCR3 GCHFR GLUL GOLGA8A ITGA1 JUN NIBAN1 PELO PFKFB3 PLEC PLP2 PLTP PLXDC1 PTGER4 S100A11 SKIL SOCS1 STK17B SUSD3 USP20 VIM XCL1 XCL2 ZNF683 ZYX

Column: jci-132-159579-s174.xlsx-Supplementary_Table_4-Unnamed_52
Caption: Supplemental tables 1-10
Genes (104): ABCB1 ACAA2 ADAM12 AGAP2 AQP3 ATF4 BBIP1 BCL2 C21orf91 CCR6 CD40LG CD48 CEBPD CERK CHD7 CLINT1 COLQ CRACR2A CREB3L2 CTSH DDIT4 DENR DPP4 DUSP1 EHD1 ELK3 ELL EML4 ERN1 ESYT1 GALNT10 GBP5 GLRX GPR171 GPR65 H3-3B HACL1 HELZ HPGD HSP90B1 IFNGR1 IKZF2 IL12RB2 IL18RAP IL23R IL4I1 JAML KLRB1 KRI1 LAPTM5 LAX1 LCP1 LPAR5 LPCAT4 LPXN LST1 LTB LUZP1 MAF MBOAT1 MKNK1 MPZL3 MYO5A NCR3 NDRG1 NFKBIA NMT2 NR1D1 ODF2L OSBPL9 OSTC OSTF1 PBXIP1 PDCD4 PER1 PERP PHACTR2 PIP4K2A PLXND1 QTMAN RARG RORA RORC S100A4 SEC11C SEC61A1 SHKBP1 SLAMF1 SLC4A10 SPECC1L SPOCK2 STN1 SYTL2 TACC1 TBXAS1 THRA TMIGD2 TNFAIP3 TNFAIP8 TNFRSF25 TNIP1 VSIR ZBTB16 ZFP36L1

Column: jci-132-159579-s174.xlsx-Supplementary_Table_4-Unnamed_53
Caption: Supplemental tables 1-10
Genes (5): GNLY GZMA GZMH GZMM PRF1

Column: jci-132-159579-s174.xlsx-Supplementary_Table_4-Unnamed_54
Caption: Supplemental tables 1-10
Genes (24): ATM ATR B3GAT1 CCND1 CCNE1 CDC25A CDKN2A HMGB1 KLRG1 MAPKAPK2 MKI67 MRE11 MTOR MYC PRKAA1 RAD1 RAD17 RAD50 RELA RELB SESN1 SESN2 SESN3 TNF

Column: jci-132-159579-s174.xlsx-Supplementary_Table_4-Unnamed_55
Caption: Supplemental tables 1-10
Genes (15): FCGR3A FCRL6 GNLY HCST KIR2DL1 KLRB1 KLRC1 KLRC2 KLRD1 KLRF1 KLRG1 KLRK1 NCAM1 NKG7 TYROBP

Column: jci-132-159579-s174.xlsx-Supplementary_Table_4-Unnamed_56
Caption: Supplemental tables 1-10
Genes (30): AFAP1L2 AHI1 CCL3 CCL4 CD9 CDK6 CSF1 CTSW DUSP4 GNLY GZMB HAVCR2 ID3 IL2RA KLRB1 KLRC1 KLRC2 KLRD1 LAYN LYST NDFIP2 PHLDA1 PLS3 RBPJ RGS16 SOX4 SQLE SRGAP3 TNFRSF18 TNFRSF9
